Paper: PMC6906458
Source: Rummagene, which extracts columns of genes from supplementary tables. Genes are given as human symbols even where the study used another organism, and not in the table's order.

Column: 41467_2019_13588_MOESM8_ESM.xlsx-Sheet1-Supplementary_Data_7_Summary_of_Elastic_Net_models_for_somatic_mutations_in_breast_cancers
Caption: and IGH genes. Only a few mutations passed the test set AUC threshold of 0.**7**  Supplementary Data 7
Genes (73): NBL1 CDKN1B CTCF TTN ATAD2 GPRIN2 KRAS DCTD NADK FBXW7 AQP12A CASP8 SYNE1 RPGR TCP11 ARHGAP35 TBL1XR1 ACTL6B PTEN PARP4 VMA12 ZNF362 ACTG1 CCNI RAB42 MAP3K1 PIK3R1 CDH1 RB1 GRIA2 LRIG2 PIK3CA NCOR1 MUC16 PAX2 GPS2 AKT1 NCOA3 CTSS ARID1A ERBB2 OR9A2 MUC12 MYB IRS4 KCNN3 HRNR OR2D2 FOXA1 PIK3C3 RO60 MAP2K4 CASZ1 GATA3 USH2A RBMX ZFP36L1 ZMYM3 TP53 RUNX1 POLR1G TBX3 FRMPD2 CBFB ZNF28 ADAMTS6 MST1 GAL3ST1 KMT2C RHBG LGALS1 SF3B1 MUC4
